Gene lists read by software from the paper's tables and supplementary files (Rummagene). Names were converted to human gene symbols, whatever the organism studied; row order is not kept.

Genes (16): ACTBL2, C5orf46, EGR1, GAGE1, GOLGA6L4, HMCN1, ID1, MMP1, OR10G7, OR13C5, POTEA, PRAMEF2, SCG2, SPAG1, STEAP1, TRIM77
Column: 41598_2019_Article_40258.nxml--Free_Tris_DBA_Palladium
Caption: differences were also observed by examination of the top up and down-regulated genes (Table **1**)  Greatest up- and down-regulated genes compared to controlGAGE1IGHDMIR3147MIR4655SNORD114-28C5orf46HMCN1SIGLEC17PSPAG1MIR376A2OR10G7EGR1OR13C5MIR3201ID1SNORD115-38ACTBL2STEAP1MIR4501MMP1SCG2MIR4500GOLGA6L4MIR4469SCGB2B3PMIR4436APOTEAMIR4530TRIM77PRAMEF2

Paper: PMC6397149
